Paper: PMC2860360
Gene lists read by software from the paper's tables and supplementary files (Rummagene). Names were converted to human gene symbols, whatever the organism studied; row order is not kept.

Column: 1471-2407-10-110.nxml--Gene
Caption: the genes in the SABioscience cell cycle and DNA damage response arrays, we identified **1**  Cell cycle and DNA damage repair genes with altered expression following CRY2 silencingBCCIPBCL2CCND1CDKN1AGADD45AHERC5MCM5PPP1R15ASUMO1UBA1
Genes (10): BCCIP, BCL2, CCND1, CDKN1A, GADD45A, HERC5, MCM5, PPP1R15A, SUMO1, UBA1
